Gene lists read by software from the paper's tables and supplementary files (Rummagene). Names were converted to human gene symbols, whatever the organism studied; row order is not kept.

Genes (5): BAX, SRXN1, PRDX1, DDAH1, BCL2
Column: mmc3.xlsx-Figure_5-Unnamed_1; mmc3.xlsx-Figure_6-Unnamed_1; mmc3.xlsx-Figure_7-Unnamed_1

Paper: PMC10876909
